Source: Rummagene, which extracts columns of genes from supplementary tables. Genes are given as human symbols even where the study used another organism, and not in the table's order.

Genes (26): CREBRF, ID4, CCND1, SOD2, LDLR, KLHL15, IGF1R, AGO1, MFSD8, TGFBR1, SLC7A11, JARID2, SLC38A2, WASL, TMTC3, ARHGAP12, PANK3, HOXA9, MECP2, MKLN1, KLF6, MCFD2, LBR, ZNF264, MTX3, MORF4L1
Column: DataSheet1.docx-4-Gene_symbol
Caption: Click here for additional data file

Paper: PMC9798419
